Source: Rummagene, which extracts columns of genes from supplementary tables. Genes are given as human symbols even where the study used another organism, and not in the table's order.

Genes (495): PTPRH, DNAJA2, CYP11B2, SLC15A4, RNF4, ATF4, POMP, RNF19B, GTPBP4, MNX1, ZNF254, PSMD14, SESN2, ORM1, NRG4, AMOTL2, PSMA1, CSH2, DNM1L, MSMO1, PHLDA1, PRKAB1, TAF8, ZUP1, ZKSCAN8, MRPL42, MFHAS1, HOOK1, ONECUT2, ODR4, UTP6, CKS2, SPRR4, IL23A, BTC, UBE2V2, RBM14, COL9A1, PPP3CC, CAP1, MC2R, RTN4IP1, MAPK9, PTHLH, YWHAG, PMEPA1, AMMECR1, KRTAP2-4, GDF5, COPS8, MCFD2, LAMA2, NOP56, DSE, DHX36, SPINT1, RBBP5, WIPF1, CARD10, PSAT1, MYLK, PSMB1, USP24, SSBP1, LSM1, DGKD, H2BC1, RIT1, DSTN, MALSU1, MAP2K1, CDH1, BFAR, NPM3, SNRPD1, PDSS2, ECM2, CSNK1A1, TENT5B, DDX21, ATP13A3, SNRPA1, SIRT1, BIRC5, SERPINE2, SNAP29, SOAT1, SMOC1, DNAJB11, MICA, H2BC5, MYL9, GTF2A2, BCCIP, TPO, TES, MAPK15, GPRC5A, RABGGTB, NFATC1, TMED9, PDXK, ZNF441, FGFR1, RAB21, FRAT1, ANO6, MARCHF4, HNF1B, MTHFD1L, NETO2, ARL5A, CDC42SE2, BEND3, CARS1, TJP2, FAU, STK32A, TAS2R20, ZPR1, FGF2, CDC123, STRAP, CST5, HBEGF, SPEN, PPAN, TPM3, MARK3, DNAJA1, TMX2, POLR2B, DKK1, TFB2M, PFKP, CLPX, ZNF3, VCP, PRMT1, GLRX3, PIGW, MMADHC, FYN, NLRC4, B3GALT6, LIN7C, ANTXR1, UBE2J2, RAP1B, RMC1, GRAMD2B, TTPAL, CSMD1, DHX33, TFAM, EDARADD, KAT6B, FUNDC2, RCL1, NEK6, HSPA13, SNX11, SLC38A1, GPR18, TIPARP, WFDC9, ZNF569, SPTAN1, FEM1C, LETM2, CSRP1, EIF4E2, ATP6AP2, SACS, ZC3H15, EPHA2, PRSS23, CLDN16, EPB41L5, RBPMS, GRB2, CXCL8, SERPINB7, CLCN3, BIN1, PSMA3, OR2L2, CXCL11, RAB11FIP5, CCT4, PSMD13, ABTB2, SRPRB, UMPS, SHROOM3, HMOX2, NDUFA12, H2BC3, BTN2A1, NOL6, DRP2, DGKQ, RAD52, FSTL3, YKT6, C6orf141, GRSF1, NCF1, RBMS1, POLR2D, PTP4A1, C4BPB, RPF2, CCT2, RHEB, GSDMB, CHORDC1, EFHD2, NDUFAF1, TRAPPC4, CCL26, C8G, NQO1, SAT1, IGFBP1, MED15, SHANK3, RAB5IF, TRMT10C, LAPTM5, SLC33A1, GOLPH3, UBE2K, IFNA21, IL36G, SEC61G, MFAP1, EIF4A1, RCHY1, MAPRE1, THBS1, CCND2, CHEK1, ANKRD7, UCHL3, TMCO2, RAE1, DDX10, MTERF3, FLII, WWC1, CRLS1, ANTXR2, KRT24, ECE2, ESYT2, LTAP1, SEC63, AK2, PSMA2, MBOAT2, GAR1, PLEKHB2, IL3, MYDGF, RER1, CADM1, CDC42EP3, TSC22D1, VBP1, GPN1, SRSF6, ACTR3, TARS1, NEBL, EHD1, UBE3C, ADPRS, UTP3, MARS1, IBTK, NRP2, TIGAR, EPB41L3, VTA1, BZW1, FGD3, PRPF40A, TNFRSF12A, CHST9, LY6K, SPAG1, SLC25A51, HMGA2, CRCT1, MTHFD2, RTN2, TMEM41B, LY86, TGS1, MAPK6, STC2, ADAM22, RGS10, GALE, UBAP1, SLC31A2, SBDS, ZNG1A, OTUD4, RBX1, KIF27, STARD3NL, SRXN1, E2F3, DCBLD2, TPM4, ARL1, NOP58, TNC, TRIB1, LRRFIP1, SDCBP2, ATG5, SDF2L1, PRDX1, DDX20, CREM, CEBPZ, C1orf116, CDKN1A, NAA15, MTMR9, TRAPPC6B, CDK12, TUBA1C, DDX18, TOMM40, USP39, ODC1, EIF4E, IFNK, RAD23B, MORF4L2, NARF, SMAD6, GCM2, ACVRL1, CRIPT, ATP8B2, MAPK1, AZIN2, HIP1R, SEMA3C, AKR1C2, EDN2, HNRNPC, PSMB7, WDR4, LYPLA1, TGFBR1, MRPL47, ZNF382, CAPN2, ANKRD11, GPSM1, ZNF562, B3GNT5, GNAI3, AURKC, EPCAM, CHMP4C, LRRC59, UTP20, NCR3, PDZD8, RBM23, BNC1, CD48, CORO1C, HMG20B, ADARB2, NUDCD1, ARF1, BTG3, ADAM19, MTMR6, PTPN11, NPY5R, MEX3C, ENC1, PABPC4, KATNAL1, ELOC, TUFT1, UBA2, WFDC10B, WDR1, PTS, OR14C36, XPOT, IRAK1, IARS1, PSMD2, IRS1, ATAD1, GMFB, DUSP10, TP53RK, FHL2, COPB1, TPD52L2, DENR, PDLIM2, XRCC5, YME1L1, SLC1A5, RRAS2, PITPNB, IFRD2, HSPA9, MYPN, GFRA1, COL2A1, LCMT2, ZC3H13, DEDD2, COTL1, TMED5, ELAC1, EFNB1, ABCF2, PNPLA7, HIP1, ZFAND3, CYP27B1, SRPRA, MYO10, TGFA, SNX6, CDH16, GNG8, ZMPSTE24, KARS1, MRPL36, OCA2, DMRTC1, TRDMT1, SPAG9, PPIF, RNPS1, BPTF, KPNA2, PTPRK, UBE2D3, PPID, RRP8, LYAR, PACSIN2, PLXNA2, HDC, SULT1C2, TPH1, CALD1, SCD, EIF2S1, MS4A4A, RBM15, STAT5B, ADGRD1, TIMM10, CCT3, LGALS4, PTPRU, CCAR2, CCR1, DUSP4, KPNA4, TUBA4A, MCPH1, CHIC2, RIOK1, PLRG1, CPNE5, STK17A, PLGRKT, SRSF3, EHHADH, SNAP25, ABT1, CYB5R1, CFLAR, ZNF598, PRDM5, KYNU
Column: stem0028-1639-SD5.doc-0-Induced_genes_in_irradiated_keratinocyte_stem_cells_1

Paper: PMC2996082
